Paper: PMC5748490
Source: Rummagene, which extracts columns of genes from supplementary tables. Genes are given as human symbols even where the study used another organism, and not in the table's order.

Column: MOL2-12-114-s010.xlsx-Ark1-Gene_ID
Caption: expression data for the 361 genes analyzed in this study are provided in Table **S5**  Table S5. Expression of 301 upregulated and 60 downregulated genes identified to be targeted by the 29 deregulated miRNAs  Click here for additional data file
Genes (361): ABCA4, ABHD3, ABL1, ACSL5, ACSS1, ACVR1B, ADAM8, ADAMTS17, ADGRF5, AJAP1, AKAP12, AMOT, ANO1, ANO5, APOLD1, ARHGAP45, ARSJ, ASCL2, ASGR2, ASPN, ATG16L2, ATP6V0D2, ATP8A1, ATP8B1, B3GNT3, BAMBI, BCL11B, BCL2A1, BCL2L11, BEX5, BHLHE22, BMP2, BMP8A, BRMS1L, BTBD9, BTN3A1, C16orf54, C1QA, C1QTNF3, C2, CA3, CA8, CABP1, CACNA1B, CALB2, CAPRIN1, CBLN4, CCDC88C, CCL14, CCL19, CCNG1, CCR2, CD14, CD244, CD300C, CD33, CD36, CD37, CD38, CD3D, CD55, CD69, CD8A, CD96, CDK18, CEBPA, CEMIP2, CFP, CHRDL2, CHRFAM7A, CHRM2, CHRM3, CHRNA7, CHST6, CIITA, CLDN14, CLEC14A, CLIC2, CNMD, COL10A1, COL15A1, CORO1A, CPE, CPNE5, CRIM1, CSAG1, CSGALNACT1, CXCL9, CXCR6, CYP26A1, CYRIA, CYSLTR1, CYTIP, CYYR1, DACH1, DLG2, DNAJB9, DNAJC3, DNASE1L3, DSC2, DYNC1I1, EFNA1, EMCN, ENHO, ENTPD3, EPB41L4A, ERO1B, ESAM, FAM124B, FAM174B, FAM3B, FASLG, FGD3, FGFR2, FGFR3, FGL2, FLNA, FLT1, FNDC1, FOLR2, FOXL1, FRA10AC1, FRMD4B, FSIP1, FZD10, GAB3, GBP2, GBP4, GCH1, GCNT1, GDF10, GFOD1, GJB2, GK5, GPIHBP1, GPR34, GPRC5C, GPRIN3, GRK3, GUCY1A2, HAPLN1, HCST, HEYL, HLA-DRB5, HMBOX1, HMCN1, HMGA2, HOXD1, HS3ST1, HS3ST2, HSPA1A, HSPA6, IGSF21, IHH, IL18BP, IPO5, ITGB2, ITM2A, ITPKB, JAG2, JAKMIP2, KCNA6, KCNK5, KDR, KERA, KIF21A, KLHDC7B, KLHL28, KLRB1, LAMA3, LAPTM5, LCK, LDLR, LGALS9, LGALS9C, LILRA3, LILRB2, LILRB5, LLGL2, LONRF3, LPCAT1, LRRC15, LRRC70, LRRN1, LY6H, MAP2, MAP2K6, MAP4K4, MARCHF1, MATK, MCAM, MCOLN2, MDM2, MEF2A, MEPE, MERTK, MFNG, MGAT4A, MKNK2, MMAB, MMP1, MMP13, MMRN1, MPEG1, MPPED2, MRRF, MS4A14, MUC15, MXD1, MYCT1, MYO5A, MYO7A, N4BP2, NAIP, NCF4, NDFIP2, NKG7, NLGN2, NLRC4, NME4, NMT2, NR4A2, NUDT12, NUP210, OTULINL, PAGE2B, PAK1, PARVG, PCDHB10, PCDHB15, PDE11A, PDE2A, PDE4D, PDK4, PDZD2, PHF8, PIK3C2B, PIK3CG, PIM1, PKD2L1, PLA2G7, PLAG1, PLEKHG1, PLXDC1, PLXNC1, PMEPA1, POPDC2, POU5F1, PPFIA2, PPP1R12B, PRDX3, PRKCSH, PSAT1, PTAFR, PTGDR, PTPN7, PTPRE, PXDN, RAB11FIP4, RAB31, RAPGEF4, RASGEF1A, RASGRP3, RASIP1, RASSF5, RBM47, RCBTB1, RGS16, RGS18, RGS19, RGS4, RHOBTB3, RNASE2, RNF19B, RPL27A, RRAS2, RTN3, RUNX2, S100A8, S100Z, SALL4, SAT1, SCN3B, SCN8A, SELE, SELPLG, SERPINA1, SH2D3C, SHE, SHOC2, SLC25A26, SLC29A1, SLC29A3, SLC37A1, SLC37A2, SLC44A5, SLC7A1, SLC7A11, SLC7A5, SLFN11, SMOC2, SNX10, SORT1, SOST, SOX17, SPA17, SPINK5, SPNS2, SPOCK2, SPP1, SRGN, SSX2IP, STMN1, STOX2, STXBP1, SYT13, SYT17, TBXAS1, TCIM, TEF, TENT5C, TET2, TFF2, THBD, TKTL1, TLR1, TMC6, TMC8, TMEM67, TMTC2, TNFRSF9, TNFSF10, TNFSF14, TNPO1, TOX, TP53, TPD52, TRIB1, TSPAN13, TSPAN15, TTPAL, TUBA8, TUBB2A, UBD, UCHL1, UNC13D, VASH1, VAV3, VEGFA, VGLL4, VNN2, WDFY4, WIF1, WNT10B, WTAP, ZBTB7C, ZDHHC14, ZIC5, ZNF267, ZNF366, ZNF704
